Paper: PMC5237546
Source: Rummagene, which extracts columns of genes from supplementary tables. Genes are given as human symbols even where the study used another organism, and not in the table's order.

Column: 12859_2016_1440_MOESM3_ESM.xlsx-RESULT_EGF-vs-BControl_all-Start_time_2016-05-09_18_33_27_End_Time_2016-05-09_20_02_46_Systeminfo_Windows_8_x64_build_9200_SYSBIOLO_x86-64_Marco
Genes (982): NUDT4B, RGCC, SRF, CREBRF, CPNE4, CEACAM5, IFI6, SNRPN, OSMR, SLC2A3, TNFAIP1, PHGDH, UBE2K, GGTLC2, ASPM, HBG1, H4C15, DUSP2, RHOBTB2, CENPM, BMP5, GPR52, H2AJ, GSDMB, BDNF, TUBA3C, PCDHB13, PSMB7, YME1L1, HSPA1B, ALG1L2, COX8A, BHLHE40, RP1, FARS2, CNTNAP3, TPTE2, ICAM5, MYBL2, IFT52, CA11, CTSL, SAMD9, H2AC13, EGR3, SPDYE1, RSPH10B, TGFB1, CSHL1, FEM1C, ELL2, CFH, MAGOH, PLK1, RPUSD1, SLC20A2, APOBEC3D, HLA-C, EIF3G, CENPE, MRPS28, ARID3B, AKR1B15, PDLIM7, DOCK10, GOLPH3L, SFN, OSBPL7, CLIP4, ZCCHC7, CALCOCO1, EEF1D, PIMREG, PCMTD2, MAP2K4, SLC60A1, TNFRSF12A, CPEB3, TLCD3A, NRG1, CDKN2C, BLNK, CITED2, CCN2, BTN3A2, MFGE8, GBP2, C1QTNF9, HDHD3, SPOCD1, CD164L2, AMIGO2, CD44, DHRS3, XYLB, REPIN1, ATP5F1D, EXO1, NKAIN3, MCTS1, ZMIZ1, SLC7A11, SOX2, LCE2D, TFPI2, NDUFA9, ZNF732, DUSP5, CHAF1A, ZYX, AP2S1, BLM, ORC6, GSTT2, E2F7, EREG, CALCA, ATP2B4, DHRS2, LIN9, MCM5, RNPS1, ARL5B, FRA10AC1, EFNB2, TOP2A, ATG12, CASP4, TMEM131L, CDH3, GINS2, PLLP, ZWILCH, S100A13, ARHGAP11A, FBLL1, UGCG, ZNF724, ZGRF1, ANKRD36, TUBB6, THAP10, GCH1, EPHA2, ADAMTSL5, CRLF2, PLOD2, BCL10, DND1, SOWAHC, SQOR, ARHGAP11B, PSRC1, MTMR11, RTN4RL1, DKK1, DCUN1D5, FAM209A, MASTL, IVL, ACTN1, CDC45, H4C11, IFITM3, MYEOV, RHNO1, TUBA1B, TNFAIP3, DCBLD2, RTBDN, LIMD2, BOK, FJX1, TAS2R50, H2BC21, KIR3DL3, IFI44L, SDCBP, ALDH5A1, ID1, THSD7A, MYO3B, GGT1, C19orf33, CENPH, F3, IL27RA, KIF23, GAN, TMEM117, VASP, TMEM158, PLIN3, CIART, PPFIBP1, TMSB4X, RPS19, SCEL, MAPKBP1, HBEGF, RFPL3, SPPL2C, LGALS9C, PRDM7, TP53I13, KIF4A, AP1G2, ACO1, ENTREP1, H1-5, SERPINB8, UBL5, MRPS25, TSPO, DOCK11, AUH, PSTPIP2, TMT1B, ZNF367, TAS2R30, ASS1, CHMP4C, TBCK, ENTPD3, KLF16, ZNF562, KDM6B, ZNF706, MED10, XKRX, HIF1A, MT-ND6, ABCE1, DTD2, NUDCD2, JUN, NAMPT, CASTOR2, PPP1R3D, NIF3L1, CNN3, CLN8, H2AC7, NPM1, NDRG1, BNIPL, ZNF71, RIBC2, LRRC37A, TXNIP, MOB1B, SASS6, AGFG2, PPM1K, EEF1AKMT2, CLCF1, ZNF397, ARHGEF38, ZSCAN31, CD58, LRRC34, SPIN2B, CCNE1, KITLG, PPP2R3A, S100A14, MCM3, KBTBD8, ATOSB, KLF10, PRDX5, TMPRSS11E, WEE1, LRRC61, PACSIN2, CMTM3, EIF4G2, RAD51, XKR6, FAM177B, CAPN5, RPF2, NBPF8, ZBTB38, TNS4, CCN1, SERPINB5, GADD45B, CMTR1, TMEM45B, TMEM86A, KRT6A, KIF20A, TPMT, DNAH2, TTC19, HINT1, HMGA2, BRIX1, TXNL1, DEPDC1B, TUBB2A, JAG1, BRCA1, UGDH, DCAKD, TAS2R14, TAF6, PGAM4, CCDC124, POLD4, NUCLEOLIN, WDR76, TRMT6, VCL, CORO1A, ADRM1, POLR3G, LYZL1, ATAD5, NXT1, CENPN, PRPS1L1, H3C10, TRPM5, STK17A, SLC35D2, IGFBP4, E2F1, SNX5, RBM45, BDKRB2, H4C4, CFAP44, SLC25A10, PARG, NAV3, PPP1R2, CCNE2, PATZ1, SHCBP1, TMT1A, CISH, TCF19, CAVIN2, TSR2, PHLDA2, TCL1B, CPEB2, VCAN, SERPINB1, TLE1, ANXA9, ZNF117, RPL36, ADRB2, ZNF211, RUMY2, EGR4, FANCB, NLGN4Y, CCDC50, CDK1, RASSF10, CDK14, KLRC3, IL1RAP, SLC7A5, SPTB, RASD1, FTH1, ZNF671, FOXRED2, RNF157, RUMY3, OR14J1, SPMAP2, CAPN10, YWHAH, PTHLH, CLDN22, ITPRIP, SAMD4A, RPAP2, KLF6, GCSH, ADHFE1, AURKB, G0S2, CLDN1, RRN3, FHL2, SLC16A4, EXOC5, EGR1, KDR, ACOT4, MT1X, ZNF430, NPIPB3, SPTLC3, AZIN1, H2AC21, MPZL3, STC1, LRRC37B, HMGN3, ZNF107, XRCC2, TBC1D23, DAPP1, CIBAR1, MET, ACTR3B, BMP8A, HIGD2A, SAMD9L, TMEM156, MBOAT2, H3C8, UNC13B, ORAI3, CEP78, PDCD4, GABBR2, ZNF593, SLC25A6, JMJD6, VPS52, ZNF606, MAP1LC3B2, INHBB, ZNF850, ZNF221, ITPR1, ZNF554, RESF1, ZNG1A, ZFAND6, TEX15, ABL2, ZNF493, FEN1, GTF2IRD2B, SEMA3B, CYP24A1, WDR43, CLCN7, ARL14EPL, HMGA1, ZDHHC21, UBE2C, NR4A3, GLUD1, MAZ, KLF12, TET1, TMEM11, ERV3-1, SHISA6, ZNG1F, EID3, GSTA4, RFC3, LY6D, PELI1, ITGB1, ACOXL, SEMA7A, ENDOD1, WFDC10B, ERRFI1, BCAS3, FXYD3, OGFRL1, PRKAR1A, CPPED1, SPCS2, PDLIM4, TEX10, GCNT4, GPR3, MCM8, ZC3H8, JUNB, HELLS, RHOG, CRISPLD2, ATP2B1, HSP90B1, TRIM55, SPRY4, CD52, IL18, SP110, HDAC5, SF3B5, RUMY4, MAK16, MYL12A, KDM7A, NUP210, ZNF729, F8A3, MAP2K2, CDKL1, ZNF43, LIMK1, TPX2, TMEM254, AIM2, CDC6, SNX18, MKI67, CCNL1, CLK1, SERPINE1, PLEKHS1, SLF1, MT1M, PCF11, NOCT, OR5K3, ERVV-2, PRIM1, MIS18A, TIMM8B, VWA5A, ADORA1, TBC1D16, ABO, POLR2H, STC2, AREG, ANKZF1, CTSS, STT3B, RNF125, TCP11L2, TWF1, CCDC190, NOS3, CENPO, OR11L1, PRR15L, LAMA3, RPP30, UBAP1L, USP1, DTL, KRTAP10-9, RNFT1, MUC21, PER1, RPS27, TRIP13, TAS2R46, RPS28, EGR2, CXCL16, ADGRF5, GPR87, CDCA7, PNPLA8, H2AC12, DUSP1, HMGCS1, NAB2, H3C7, LRP5, CXCL17, RPS15, ST6GALNAC2, MAD2L1, FAM151B, NUCKS1, H3C1, PID1, IFNGR2, PCDHB12, DHRS7, CENPK, CSNK2A3, DNTTIP2, BST2, MT-CO1, PSAT1, DISP1, NREP, ACSL1, IL24, ATG9B, FECH, H2BC17, H2AX, DCUN1D3, POLR1H, TCOF1, PSG9, DNA2, PARL, GRHL1, KCTD10, TICRR, RECQL, PBDC1, SKA3, JCAD, MDM4, LY96, FANCA, POU5F1B, DUSP6, SLC28A3, LCP1, SNTB2, SFTPA1, DUSP14, TYMS, SKA1, RND3, LAMB3, TPCN1, MYO5B, NR1D1, KRTAP2-3, BLID, PTGER4, SNRPD1, GAB4, PLRG1, ANKRD29, DCLRE1C, PTGER1, RASA2, ZXDB, GJA1, SLC10A5, CD274, CCN5, ABHD10, CATSPERB, ACTR3C, ANKLE1, CXCL8, GPAM, KRTAP20-2, COX7B, SDR16C5, UBE2S, TRIM11, CEACAM6, USP6NL, ICAM1, RRAS, FGFR1OP2, FOSB, EIF5A2, ARL14, NCOA7, VTCN1, GDPD1, CCDC116, CYP51A1, ALDH1L2, LETM2, PLK2, TUFT1, PTGES, ADGRF1, DIAPH3, MBNL2, MTX2, NDUFB11, RAB27A, STEAP4, HASPIN, DOT1L, NCAPD3, ITGA2, SLCO2A1, OR5L1, CCDC34, FAM220A, KLHL24, KNL1, GLIPR1, TRPV3, POTEH, TP63, CREB5, CDH5, TAS2R3, GRB7, ANXA3, HNRNPH3, HAS2, S100A10, OTUB2, SYT12, SPDL1, B4GALNT3, SIRT1, KATNAL1, RGL1, MACO1, LGALS1, PDGFA, CST6, ZNF440, RP9, SRM, HMGN2, ZSCAN4, HAT1, KIF18B, C6orf141, ANKRD33, SLC20A1, POLQ, VGF, SOX9, RABGGTB, NDUFS4, PCBD1, MT1A, STRIP2, CDT1, DSN1, NAA15, GMCL1, NCAPG2, TIMP4, LXN, ZNF428, ACSL4, SERTAD2, CTNNBL1, BMS1, RAP1B, MMS22L, CCNA1, PPIF, H4C13, TSC22D2, HTR3A, RPS5, EME1, PIK3C3, YTHDC1, ZNF610, LMCD1, PCDHB5, C1QBP, SYTL5, IFNA1, RAI14, CDKL4, NR4A1, AKAP6, LAMC2, MTFP1, PPIP5K1, LGALSL, GPRC5A, ZFP36, CDC20, NMB, NAPSA, ZC3HAV1, GPHRA, POLA2, FOS, DDX21, MYL9, FAM111B, PCDH7, RABL3, TCERG1, H3C11, H2AC14, TP53INP1, CAVIN1, LRATD2, PRAMEF22, CP, PRRG1, UHRF1, SRGAP3, ZNF41, LGALS3, LTA4H, MCM6, ACYP1, SNX21, SLC35G3, ASF1A, DDIT4, SLC2A12, EEF1A1, ARMH3, CDC25A, TUBA1A, ZNF207, RGS4, ACSS1, ULBP1, TAF15, EAF2, PTMA, ANGPTL4, ZNF682, CSRNP1, ENTPD7, METTL6, PTGS2, MCL1, FOXG1, TM4SF19, PTPA, SLC27A2, SH3RF2, FRAT2, KIAA0825, SPDEF, H2BC14, ATAD2, CDRT15, PTPRH, BACE2, HSPBP1, TLNRD1, DRD4, CRABP2, ANPEP, LIMA1, NGDN, PGRMC1, CCDC144A, MT1F, PHYKPL, H2AC6, MT2A, OR4D10, ODC1, ROS1, MEMO1, RAB33B, LRFN4, EIF3J, HEBP2, SLC6A16, FHL1, ARHGDIG, LRP8, CNN2, GLUL, EIF6, ASF1B, EBP, PDLIM5, SUOX, H2BC13, OR5D18, PHF5A, EDNRA, IER2, GINS1, TGFB2, H4C2, BNIP2, GBP1, GOLGA7B, BLMH, H1-4, RGL2, PTPN21, ILK, ACP3, CD53, FANCD2, IL23A, MYPOP, NABP1, SLCO4A1, ASAH2, IFNE, CDC34, TXNDC11, QPRT, GSTT2B, TSPAN17, PRDM10, FERMT2, ARHGAP42, GINS4, IER3, SNAI2, DNER, TOMM40, PUM3, ACSL5, TAF1D, EEF1G, THBS1, GNAI3, MORC3, CNBP, ANLN, ETV1, RBM25, USP16, H2BC3, ESCO2, TDRKH, SPC25, SAA1, SLC29A1, ZNF787, TK1, EEF1B2, EVI2B, MCM10, ITGB6, LOC730098, POLA1, GSN, LIFR, TAS2R13, YBX3, PCNA, TTLL11, SPRY1, IFITM1, NECAB2, UBC, ZNF763, CCL2, SMC1B, FUOM, MUC15, MCM2, ORC1, CACNG4, MOSPD1, XPNPEP3, IL31RA, IL6R, ASNS, DNTTIP1, CFAP141, BMP2, H2AC15, MYC, DTNA, C20orf96, NUF2, KANK2, FOSL1, ARAP2, OAS1, SDF4, PPARG, DNAJC15, RAB20, DSCC1, EFNA1, ZNF93, H3C13, PNRC1, FANCI, CHAF1B, RAD54L, RASA4, GPC1, EDN1, LRRN4, RLN1, HSPA1A, CKS2, TOMM34, BCL11B

Column: 12859_2016_1440_MOESM3_ESM.xlsx-RESULT_EGF-vs-BControl_all-Unnamed_5
Genes (975): FAM177B, ZNF610, CYP51A1, MAGOH, HAS2, FAM220A, CCDC144A, CTSS, POLR3G, CPPED1, EREG, ZXDB, ORC1, MASTL, PELI1, KIF4A, EFNA1, FJX1, XKRX, PCDHB12, CMTM3, LGALSL, ENTPD7, PTHLH, H2BC14, TOMM34, PDGFA, PSTPIP2, ITGB6, CDC20, ZBTB38, ITGB1, ATP2B1, ODC1, EXOC5, KLF16, TLE1, S100A13, ZNF850, CCNA1, CCDC190, ATOSB, DSCC1, AIM2, H2AC14, ARMH3, ATP2B4, TK1, PNRC1, TMEM254, KIAA0825, MCL1, TBCK, RUMY2, H3C10, ANKZF1, CAVIN2, FOS, GRHL1, GCNT4, SPDYE1, DUSP1, DTL, EAF2, TM4SF19, CCL2, BLID, ZSCAN31, SH3RF2, PATZ1, CDC34, MCM5, SNRPD1, CASTOR2, DOT1L, ARHGAP11A, TUFT1, FOXRED2, NUDCD2, SAA1, ZNF724, KBTBD8, TMPRSS11E, SFN, FEN1, FANCA, TAF1D, RFC3, CPEB2, USP16, LIMK1, RGL1, CREB5, MYBL2, TRIP13, F8A3, ABCE1, RUMY4, LRATD2, HMGA1, MAD2L1, UBE2C, LIFR, AREG, DNA2, RP9, DNER, SKA1, FRAT2, AGFG2, WDR43, RBM25, STK17A, ACP3, GRB7, OGFRL1, ID1, CTSL, HNRNPH3, TXNL1, CCNL1, ZNG1A, IGFBP4, HAT1, VGF, ELL2, H1-5, ANXA9, HMGN2, KLF6, LCP1, DNTTIP1, C6orf141, CCN2, ZNF671, CLDN22, PTPN21, PPP2R3A, ORAI3, FGFR1OP2, DNAH2, RASA2, CDH3, C19orf33, KLRC3, ZNF606, GSTA4, CENPE, GJA1, UBL5, ZGRF1, PRRG1, PUM3, APOBEC3D, TUBA1A, PPM1K, F3, PLOD2, SIRT1, CSHL1, CMTR1, CP, IFT52, IL24, SLC60A1, BMP2, REPIN1, RHOG, RAI14, PPFIBP1, SDCBP, TRIM11, VASP, SLC20A2, PHLDA2, RPS5, STEAP4, ICAM1, ITGA2, FOXG1, FOSL1, BNIP2, MYC, TOP2A, GPC1, ZNF554, DND1, CDC45, SAMD9L, CENPM, DEPDC1B, CNBP, ARL14, SERPINB1, HELLS, ATG12, IFNE, GBP1, MED10, PTPA, TUBB2A, ZYX, E2F1, SPTB, CALCA, TCP11L2, SP110, ZNF107, SPCS2, GPAM, CD44, CTNNBL1, EDN1, H2AC7, PSAT1, TPX2, CDT1, MIS18A, CLIP4, DOCK10, TNFAIP1, TSR2, GGTLC2, SLC2A3, UHRF1, ASAH2, ZFAND6, CST6, ZFP36, TBC1D16, LAMC2, RIBC2, RPS19, LGALS1, PTGES, BACE2, CISH, NPIPB3, GNAI3, TRPM5, HDHD3, SEMA7A, ORC6, CENPO, UBC, TTC19, CCNE2, IL18, PGAM4, ZNF763, ZNF117, ABHD10, CENPN, H2AC6, GBP2, CDK14, PNPLA8, SPDEF, CD52, MT-ND6, RASSF10, SNTB2, CCN1, CAVIN1, EGR1, NAB2, WEE1, SKA3, AMIGO2, SERPINB5, GSTT2, CDK1, MTX2, ZNF562, DSN1, GPRC5A, KIF20A, RSPH10B, FANCI, ATG9B, CRABP2, GOLPH3L, NCAPG2, SOWAHC, NR4A3, ADRM1, H4C4, TMEM45B, ETV1, FAM209A, MAP1LC3B2, SNAI2, NUCKS1, ABO, RBM45, EDNRA, THSD7A, MMS22L, ACOT4, ZNF71, CREBRF, RAB27A, ALDH5A1, H2AC13, SCEL, CFAP44, TXNDC11, RPAP2, TIMM8B, NAV3, OR5D18, EVI2B, PRPS1L1, CHAF1B, MAK16, RNF157, MRPS28, GMCL1, RND3, MOB1B, POLD4, NR1D1, MT1A, AUH, GSDMB, CDKL1, DCUN1D3, MACO1, SPIN2B, PRIM1, BDKRB2, CNTNAP3, LRP5, RGCC, METTL6, CPEB3, LRFN4, YBX3, PCDHB13, ACO1, FBLL1, PLEKHS1, TUBB6, ARL5B, ZNF430, LRRC37A, TPTE2, SDR16C5, EID3, DHRS2, SERPINB8, DDIT4, RP1, GCSH, COX7B, H2AX, SLF1, SPPL2C, NKAIN3, STC2, TNFAIP3, LOC730098, GSN, PRAMEF22, VTCN1, GAN, RASD1, SPMAP2, CD58, LIMA1, ACSL1, IFNA1, ACSS1, PPP1R3D, CIART, PDLIM4, PCBD1, POLA2, POLR1H, IFITM1, NBPF8, PSRC1, IL1RAP, RPUSD1, EEF1G, IL23A, RASA4, SPTLC3, CXCL16, CHMP4C, SF3B5, PTPRH, SNX18, CXCL8, GCH1, CPNE4, ST6GALNAC2, HBEGF, CENPH, ASPM, IL6R, FTH1, CSNK2A3, TPCN1, LY96, OR4D10, DTNA, PDLIM7, CDH5, ADORA1, COX8A, CITED2, SPRY4, ARAP2, SLC7A11, RESF1, MCM6, RABL3, FHL2, PDCD4, C20orf96, DNAJC15, RAB33B, FERMT2, CRISPLD2, WDR76, DUSP14, EIF6, SAMD4A, PCMTD2, MPZL3, ZNF41, H3C8, KDM6B, CKS2, ARL14EPL, SYTL5, MORC3, PCF11, HMGCS1, SEMA3B, SNX21, GGT1, SERPINE1, CLK1, ZNF732, MTFP1, PRR15L, MT1X, NAA15, SLC16A4, SLC35D2, TAS2R46, NDUFS4, UBE2S, RECQL, MDM4, SHISA6, BMP5, NMB, TWF1, EEF1D, HSP90B1, TAF15, NDUFB11, E2F7, IFI6, LY6D, TEX15, ZNF706, CEP78, BRIX1, ANKRD29, BDNF, PPIP5K1, HIF1A, CLCF1, ALG1L2, ANKRD33, MYPOP, AKR1B15, CENPK, SERTAD2, S100A10, PSMB7, SLC7A5, RNPS1, TGFB2, RTBDN, KDM7A, ZC3HAV1, LRP8, AZIN1, GPR52, OR14J1, BHLHE40, KCTD10, BLNK, TMEM158, RHNO1, TAS2R14, EXO1, SAMD9, ALDH1L2, FAM151B, CDKN2C, RNF125, B4GALNT3, CYP24A1, SUOX, ZNG1F, NGDN, ZNF787, TCF19, PCNA, CNN2, TMEM156, H3C1, ASS1, H3C7, PARL, LTA4H, BOK, PPP1R2, CRLF2, KDR, TSPO, TBC1D23, MT1F, TCOF1, FARS2, EEF1B2, ASF1A, CATSPERB, ICAM5, ZNF428, TPMT, SLC29A1, ACTR3C, KANK2, TAS2R30, HMGN3, TIMP4, NABP1, SQOR, SLCO2A1, HBG1, SLC35G3, ZNF729, MBOAT2, SPC25, QPRT, CDC25A, NPM1, SNX5, TICRR, CXCL17, OTUB2, H2AC21, PCDH7, MCM8, TCL1B, FANCD2, TNS4, ITPR1, MFGE8, CCDC34, RAD54L, SOX9, HTR3A, ANLN, PLRG1, C1QTNF9, TP53I13, PLLP, SLC27A2, MUC21, PHF5A, FRA10AC1, PSG9, CAPN10, KRT6A, CCN5, RGS4, USP6NL, ADRB2, SRM, FUOM, TAS2R50, XKR6, ULBP1, GINS2, TMEM86A, ZNF221, HIGD2A, ZC3H8, KIF23, LYZL1, GOLGA7B, IFNGR2, PHYKPL, MET, ZNF593, GPR87, TUBA3C, CFH, ZCCHC7, BLMH, PLIN3, ANGPTL4, DUSP5, ZNF43, POLR2H, ATAD2, MEMO1, TRPV3, PER1, TXNIP, ATAD5, SPOCD1, CCDC124, JAG1, STC1, CACNG4, SLC28A3, OSBPL7, PCDHB5, RPF2, POU5F1B, TLNRD1, MOSPD1, ARHGDIG, GPR3, LRRC37B, NDRG1, MAP2K4, TUBA1B, NCOA7, TYMS, JUN, ADGRF1, VPS52, ZNF682, XRCC2, H3C13, STRIP2, SLC20A1, TAS2R3, PRDM7, CD274, TET1, CLN8, RABGGTB, RAP1B, TMSB4X, LIN9, NDUFA9, H4C11, ADAMTSL5, DCAKD, DISP1, EIF5A2, ACTR3B, PTGS2, TMT1A, NUP210, KLF12, H4C2, ZNF440, CORO1A, CA11, EME1, RPS28, FAM111B, CD164L2, THBS1, FANCB, TMEM11, PIMREG, YME1L1, ARHGEF38, PDLIM5, TP53INP1, HMGA2, ACYP1, ARHGAP11B, HASPIN, BMS1, GLUL, BST2, PRDX5, MAP2K2, TP63, ATP5F1D, DUSP6, ARID3B, H4C13, ASNS, G0S2, XYLB, ANKLE1, ZNF93, NCAPD3, TMT1B, BMP8A, GINS1, LXN, BCL11B, JUNB, NOCT, MYEOV, SDF4, KATNAL1, RTN4RL1, AURKB, CLCN7, LMCD1, SMC1B, MRPS25, KITLG, HINT1, EIF4G2, SPDL1, DHRS7, MT-CO1, RFPL3, PPIF, CFAP141, PBDC1, KIF18B, IER3, SOX2, KIR3DL3, H2AC15, RUMY3, GDPD1, BCAS3, ZNF207, EFNB2, UGCG, SLC25A10, DRD4, SLC2A12, NLGN4Y, PTMA, POLA1, EBP, SRGAP3, DIAPH3, NECAB2, C1QBP, HDAC5, UNC13B, EGR3, EGR2, IL27RA, FECH, TRIM55, TRMT6, CD53, KLF10, AP2S1, ADHFE1, NAPSA, MYL12A, POTEH, CDRT15, HSPBP1, RRN3, VWA5A, OAS1, NUF2, ZNF367, SRF, OR5L1, ZNF493, ANKRD36, RRAS, RPL36, MYO5B, PLK1, CIBAR1, TGFB1, LCE2D, CDKL4, H1-4, SLC6A16, LRRN4, FXYD3, ANXA3, KNL1, NRG1, RHOBTB2, YTHDC1, SLCO4A1, PPARG, PIK3C3, SLC25A6, H2BC13, HEBP2, RNFT1, LRRC34, MT2A, STT3B, DDX21, RPP30, GLIPR1, OR11L1, DUSP2, CAPN5, GINS4, DCLRE1C, LAMB3, H2BC21, MUC15, EEF1A1, MT1M, MAZ, IER2, DHRS3, DKK1, CEACAM6, TSPAN17, SASS6, BCL10, TMEM131L, SHCBP1, NXT1, HSPA1A, DNTTIP2, MYO3B, SNRPN, ERRFI1, IL31RA, BNIPL, NAMPT, NUDT4B, MTMR11, PARG, RLN1, THAP10, RPS27, ZNF397, TAS2R13, NOS3, MAPKBP1, GADD45B, PTGER1, ABL2, LAMA3, FEM1C, RAD51, H2BC3, ACSL5, ZSCAN4, MCTS1, S100A14, UGDH, BTN3A2, IFI44L, SPRY1, JCAD, GPHRA, PID1, OSMR, CALCOCO1, TDRKH, ANPEP, TFPI2, TMEM117, KLHL24, EEF1AKMT2, AP1G2, EGR4, ACSL4, TOMM40, DAPP1, ENTREP1, DTD2, H4C15, H2AC12, XPNPEP3, ASF1B, MYL9, ESCO2, CEACAM5, POLQ, FHL1, OR5K3, ROS1, NUCLEOLIN, ZMIZ1, TLCD3A, JMJD6, LGALS3, CDCA7, INHBB, SFTPA1, ARHGAP42, AKAP6, ACTN1, PRDM10, PGRMC1, EIF3G, ITPRIP, DCBLD2, GSTT2B, CSRNP1, LETM2, MCM2, PTGER4, DOCK11, FOSB, CCDC50, UBAP1L, CCNE1, ACOXL, LIMD2, HSPA1B, ILK, IFITM3, IVL, EPHA2, TCERG1, TEX10, LGALS9C, ZDHHC21, NIF3L1, ADGRF5, WFDC10B, ENDOD1, PLK2, DCUN1D5, PACSIN2, CDC6, BLM, H2AJ, RAB20, TSC22D2, SYT12, GAB4, USP1, CHAF1A, TAF6, CNN3, CASP4, UBE2K, LRRC61, VCL, MKI67, NR4A1, RGL2, H2BC17, RPS15, VCAN, GLUD1, SLC10A5, ZWILCH, ZNF211, BRCA1, YWHAH, PHGDH, GABBR2, ENTPD3, CCDC116, MBNL2, NREP, TNFRSF12A, GTF2IRD2B, PRKAR1A, EIF3J, MCM10, CLDN1, H3C11, MCM3

Column: 12859_2016_1440_MOESM3_ESM.xlsx-RESULT_EGF-vs-BControl_all-Unnamed_38
Genes (899): ZNF367, DCBLD2, KLF12, CIBAR1, YWHAH, CPNE4, SERTAD2, TNFRSF12A, XPNPEP3, LAMB3, UBAP1L, MYL12A, SDCBP, KDR, SLC10A5, JCAD, POLR2H, CEP78, TMT1A, PIMREG, TRIP13, ESCO2, JUNB, ZNF117, CDKL4, YTHDC1, EPHA2, GDPD1, RPP30, S100A14, DUSP6, TP53INP1, SLC28A3, LRRN4, NAB2, OGFRL1, UBE2K, OR11L1, ULBP1, SPRY1, KNL1, TSC22D2, NUP210, SEMA7A, MAK16, XRCC2, CLDN1, ATG12, DUSP5, MYL9, FAM220A, IFITM1, MCM10, FRAT2, ATP2B1, NR4A3, TMPRSS11E, SOX2, HASPIN, MCM8, NUF2, C20orf96, ICAM5, KLHL24, H2BC13, KIAA0825, CISH, CATSPERB, MTX2, LCP1, SDR16C5, H2AJ, LRP5, CDC45, ITPRIP, MT-CO1, DTD2, TOP2A, EXOC5, CCNA1, CKS2, RPS5, TIMP4, FOSB, ZNF593, RRAS, OR5L1, ARMH3, EBP, PTPA, CXCL8, TMEM117, MFGE8, LIMD2, AURKB, FJX1, SPOCD1, DCAKD, SHCBP1, OTUB2, NUDCD2, ICAM1, ID1, CENPH, RUMY4, ZNF724, PCNA, FANCB, CD274, PHLDA2, GINS2, RAB33B, POU5F1B, IVL, MCM3, PRPS1L1, ST6GALNAC2, HAT1, H2AC14, CFAP141, DSCC1, PTGER1, TOMM34, PCDHB5, PPFIBP1, MT2A, GOLPH3L, CD44, TICRR, NUDT4B, PCBD1, ITPR1, PACSIN2, UBC, GTF2IRD2B, THAP10, LYZL1, TXNL1, TRIM55, ZNF610, SLC25A6, ALDH1L2, LRRC37B, SLCO2A1, KBTBD8, ELL2, NOS3, MCM2, PPM1K, ZBTB38, CRLF2, TUBA1A, CEACAM5, ANLN, BNIPL, LXN, ZXDB, CSHL1, MCL1, EXO1, LCE2D, DOCK10, STEAP4, SPMAP2, GNAI3, SFTPA1, ZNF93, TIMM8B, TBC1D16, POLA1, LMCD1, ATP5F1D, WFDC10B, IL24, FECH, ZC3H8, CDKN2C, JUN, FANCA, ACYP1, CDH3, NCAPG2, BHLHE40, MED10, RRN3, ASS1, TCL1B, EEF1A1, CLN8, MOSPD1, FERMT2, ITGB6, PGAM4, ANKZF1, CCN2, PIK3C3, CLIP4, RASA2, POLA2, EVI2B, CMTR1, KIR3DL3, ABL2, NDRG1, SASS6, LY96, SUOX, ADGRF1, ENTPD3, RPL36, CD52, TUBB6, SLC16A4, ATOSB, PUM3, SLC7A11, KIF20A, LETM2, CEACAM6, ZWILCH, SKA1, FOXRED2, DNAH2, TP53I13, MET, TOMM40, HINT1, SAMD9, GINS4, KIF4A, NUCKS1, KLF16, ATP2B4, THSD7A, SP110, MYBL2, TUBA1B, MACO1, BMP8A, MKI67, RPAP2, ZDHHC21, IL31RA, DEPDC1B, CLCF1, CCDC116, H2AC6, DUSP14, CLCN7, RTN4RL1, REPIN1, KCTD10, CHAF1A, ZNF554, SRF, CAPN5, BNIP2, CNBP, S100A10, FOXG1, LTA4H, MPZL3, SNX21, GCH1, ODC1, TRIM11, SLC20A2, BCL10, SPTB, TBCK, GPC1, LAMC2, NABP1, BCL11B, GBP1, EAF2, PDLIM7, ATAD2, GPAM, BLNK, OR5D18, NIF3L1, DNTTIP2, NR4A1, ZNF71, H2AX, ZNF493, CHAF1B, TGFB1, CHMP4C, APOBEC3D, CALCA, BOK, MASTL, TRPV3, FRA10AC1, NGDN, AUH, KLF10, H2BC21, KRTAP20-2, CCDC50, SAMD9L, GCSH, DTL, PLLP, USP1, RNF157, OAS1, ARID3B, ADAMTSL5, ADRB2, RAI14, SERPINB8, ANXA9, MIS18A, STK17A, RGL2, CLDN22, PRDX5, HMGA2, UBL5, H1-4, SPC25, NOCT, SLC35D2, RPUSD1, POLR3G, BTN3A2, PARL, TRMT6, HTR3A, SYT12, BRIX1, TWF1, CSRNP1, DNAJC15, ARHGAP11A, FOS, DTNA, H1-5, CENPE, TAS2R13, ZGRF1, CORO1A, DISP1, HMGA1, ORC1, PRR15L, CCNL1, FAM151B, EGR4, SLC6A16, ZNF850, RLN1, GJA1, NDUFA9, CCNE2, TTC19, ABO, GBP2, FHL1, MCM6, IGFBP4, ASF1B, ANKRD33, IFT52, TNS4, CREBRF, ENTREP1, DHRS7, TPMT, AGFG2, TLCD3A, KLF6, GINS1, PSRC1, CSNK2A3, SAA1, VWA5A, HSPBP1, PER1, RTBDN, NCOA7, FXYD3, TET1, KATNAL1, ANGPTL4, DUSP2, CCL2, TXNDC11, RPS27, PTGS2, ADGRF5, ADORA1, CP, TCF19, STRIP2, HDAC5, MAP2K4, C1QTNF9, ORAI3, FANCI, C1QBP, LRP8, HBG1, TMEM45B, TSR2, CD58, EIF4G2, PRDM10, MAGOH, GADD45B, ZNF107, NECAB2, SH3RF2, EDNRA, ACSS1, DDIT4, PLIN3, LRRC37A, LGALS3, FAM111B, POLQ, ZNF682, GPR3, PPP1R3D, EIF3J, MCM5, NAMPT, PCDHB12, JAG1, ERRFI1, PCDHB13, TCP11L2, TEX10, ZNF221, NRG1, SLC20A1, VGF, FTH1, SPDEF, MYO3B, RPS28, ZNF397, RASD1, CCDC190, ZNF428, PPP2R3A, INHBB, TCOF1, NDUFS4, PSMB7, SDF4, GRHL1, RFC3, BCAS3, CAVIN1, NREP, CDRT15, YBX3, EEF1AKMT2, CDT1, UGCG, SLC25A10, MAP2K2, ITGA2, DUSP1, DDX21, DOT1L, XYLB, UGDH, LIMK1, SPDL1, HIGD2A, ARAP2, TNFAIP1, GSN, CCDC124, AIM2, H3C13, TEX15, GPR87, RGL1, KIF18B, ZMIZ1, SAMD4A, TFPI2, SLCO4A1, LRATD2, SOX9, CASP4, CCN5, SFN, LY6D, NMB, UBE2S, RAB20, SNX5, CPEB3, XKR6, STC2, H2AC21, PPIF, ORC6, LGALSL, ADHFE1, ABHD10, KDM7A, PLK2, CACNG4, PRRG1, EID3, CAVIN2, PDLIM4, ACSL1, MOB1B, BLID, ZNF671, CTNNBL1, EDN1, CENPK, GAB4, IER3, CITED2, RECQL, DNA2, SLC29A1, TAF15, RAD51, ACOT4, ZNF787, TAS2R30, NAV3, ACO1, LRRC34, TMEM86A, ZNF430, PSG9, CNN3, ASPM, ASF1A, PDLIM5, PRAMEF22, SF3B5, PGRMC1, PTHLH, ZNG1F, TSPO, SEMA3B, ZNF562, ADRM1, HBEGF, TMT1B, SKA3, IFNA1, MYO5B, ACTN1, ETV1, MTMR11, CIART, CDK1, TAS2R14, PLOD2, E2F7, RNF125, PSTPIP2, ALG1L2, USP16, SPCS2, SERPINE1, MTFP1, AKR1B15, ZFP36, MRPS25, BMS1, BDKRB2, FANCD2, ZNF732, CAPN10, TK1, SLC2A3, ACTR3C, RPF2, ACOXL, GRB7, MT-ND6, CASTOR2, MBOAT2, CXCL17, NKAIN3, SHISA6, TMEM11, ZYX, G0S2, TTLL11, HDHD3, TSPAN17, RND3, SMC1B, PTGES, RFPL3, UNC13B, BRCA1, MT1A, DNTTIP1, TUBB2A, ZNF606, MUC21, MORC3, IFI44L, SOWAHC, FUOM, LIN9, HNRNPH3, RABL3, TMEM131L, EFNB2, TMEM158, SRM, GSDMB, EGR1, SLC2A12, LRRC61, WEE1, NLGN4Y, RASSF10, EGR3, MYC, ANKRD36, IL18, FAM177B, PRKAR1A, EIF5A2, MAZ, TMEM254, JMJD6, PID1, TMEM156, AP2S1, ENDOD1, ALDH5A1, SPTLC3, SLC7A5, MUC15, ARHGAP11B, CRISPLD2, PLRG1, ASAH2, RP9, RP1, MT1X, OSBPL7, NPM1, CST6, ZNF211, LIFR, ACP3, ATAD5, ZNF440, TCERG1, ABCE1, LRFN4, CMTM3, CDH5, WDR43, PATZ1, MT1F, KIF23, E2F1, VCL, CXCL16, SNX18, PCDH7, ARL5B, H2BC17, OR14J1, FGFR1OP2, SYTL5, CDC6, DIAPH3, SCEL, RSPH10B, DKK1, MT1M, TAS2R46, ZNF729, CD164L2, LGALS1, GMCL1, SERPINB5, SPPL2C, BLM, HIF1A, TP63, FEN1, DCUN1D5, VTCN1, VCAN, CNN2, TAF6, CTSS, TAS2R3, GGTLC2, H2BC14, RAB27A, PRDM7, ZFAND6, NXT1, EIF3G, GCNT4, PDGFA, MAP1LC3B2, IL1RAP, CDC25A, UBE2C, AZIN1, ANXA3, ANKRD29, RUMY3, RPS19, GPRC5A, CENPN, BACE2, PTPN21, B4GALNT3, NAA15, ATG9B, BST2, LOC730098, LIMA1, DAPP1, GLIPR1, CDC34, RNPS1, AP1G2, GSTA4, CFH, HEBP2, IFNGR2, MMS22L, ARHGDIG, ZSCAN4, MAPKBP1, RGS4, CCN1, NDUFB11, ILK, S100A13, F3, SNRPD1, GPR52, IFNE, ZNF43, VASP, PNRC1, EREG, RGCC, LAMA3, DOCK11, IFITM3, PHF5A, ARL14EPL, PSAT1, ZNF41, STC1, TGFB2, FHL2, RHOG, SLC60A1, TMSB4X, RHOBTB2, IL27RA, GLUL, TBC1D23, ACTR3B, CD53, ACSL5, CPPED1, SERPINB1, XKRX, HELLS, RBM45, SPIN2B, CALCOCO1, PTPRH, WDR76, PNPLA8, AMIGO2, SNTB2, CPEB2, BMP2, CENPO, CRABP2, KDM6B, SRGAP3, IFI6, CA11, PRIM1, DSN1, NCAPD3, HMGN3, AKAP6, DND1, CDCA7, FEM1C, PHGDH, PPP1R2, SPRY4, SLF1, RBM25, ANPEP, CTSL, ZCCHC7, PLEKHS1, THBS1, ENTPD7, RESF1, SIRT1, IER2, C19orf33, EFNA1, TNFAIP3, MYEOV, ERVV-2, OR4D10, C6orf141, TLNRD1, IL6R, BDNF, DRD4, PLK1, KITLG, TUFT1, DHRS2, GLUD1, ZNF706, H2BC3, TPX2, ARL14, MAD2L1, HAS2, ZC3HAV1, LGALS9C, CNTNAP3, OSMR, CCNE1, KANK2, EEF1D, KRT6A, TPTE2, SNAI2, EGR2, COX8A, HMGCS1, GABBR2, NAPSA, TAS2R50, FARS2, GOLGA7B, CYP24A1, TYMS, YME1L1, FOSL1, EME1, TDRKH, CCDC34, ACSL4, RAD54L, ASNS, BMP5, DHRS3, CENPM, RHNO1, BLMH, CFAP44, MBNL2, GAN, COX7B, MDM4, CDKL1, PCF11, STT3B, PPARG, PELI1, TPCN1, ARHGAP42, PTGER4, CDC20, ZNF763, SLC27A2, DNER, OR5K3, RIBC2, TRPM5, POLR1H, DCLRE1C, FBLL1, MYPOP

Column: 12859_2016_Article_1440.nxml--Gene_name
Caption: FALSE indicates genes with acceptable variance between replicates. For an example see the gene SNORA**1**  Compendious result table. The instability of SNORA11 is confirmed and the effect size is high, which indicates a false positive result. The plotted SNORA11 profile in Fig. 4 confirms this suspicion. The effect size of the peak score covers up to 26% of the detection rangeCTGFEGR1SNORA11PTGS2JUNGLIPR1FOSAREGMIR4320F3IL8EGR2PCNADUSP5MYCROS1HIF1AMIR554IL24TGFB2TGFB1JUNB
Genes (19): PCNA, F3, MYC, ROS1, GLIPR1, EGR1, AREG, PTGS2, IL24, EGR2, CCN2, JUN, TGFB1, FOS, DUSP5, TGFB2, JUNB, CXCL8, HIF1A
